Source: Rummagene, which extracts columns of genes from supplementary tables. Genes are given as human symbols even where the study used another organism, and not in the table's order.

Genes (9): ACER2 ASH1L BICRAL KIAA0319L LARP4 RAPGEF2 STAMBPL1 TGFBR2 ZSCAN26
Column: copd-18-2457.nxml--Gene_Symbol
Caption: were up-regulated and 97 circRNAs were down-regulated. The top 10 DECs are listed in **Table 2**  The Top 10 Differentially Expressed circRNAs with the Most Significant Difference in the COPD-PHASH1LKIAA0240RAPGEF2KIAA0319LLARP4STAMBPL1ACER2CYP1B1-AS1TGFBR2ZSCAN26

Paper: PMC10638933
